Paper: PMC10768687
Source: Rummagene, which extracts columns of genes from supplementary tables. Genes are given as human symbols even where the study used another organism, and not in the table's order.

Column: Table_6.XLSX-IVs-Unnamed_8
Caption: cancer using a more stringent LD criterion of r2 < 0.001 displayed comparable results (**Supplementary File 8**)  Click here for additional data file
Genes (5): ANGPTL3 PCSK9 ABCA1 NPC1L1 PPARG
